Paper: PMC4550790
Source: Rummagene, which extracts columns of genes from supplementary tables. Genes are given as human symbols even where the study used another organism, and not in the table's order.

Column: Table_1.XLSX-RNAseq_deSeq-id
Caption: unique CHLA-01R-MED deletions and that were differentially expressed between the two cell lines (Table **S1**)  Genes and pathways differentially expressed between the diagnosis cell line CHLA-01-MED and the CHLA-01R-MED cell line from the pleural fluid recurrence. Differentially expressed genes and pathways were determined by combined RNA and aCGH analysis of the two cell lines, CHLA-01-MED and CHLA-01R-MED  Click here for additional data file
Genes (337): ABCA4, ABLIM1, ACTC1, ADAMTS3, ADAMTS9, ADGRG1, ADGRL2, ADRA2A, AHNAK, AIPL1, AKR1B10, ALCAM, AMER3, ANOS1, ANTXR1, APOL2, ARHGAP31, ARHGAP36, ARHGEF6, ARMCX1, ARR3, ATOH7, ATP1A1, ATP1B1, ATP1B2, BACE2, BASP1, BCO1, BEND7, BEX1, BICC1, BICDL1, BRINP1, C7orf33, CA10, CABP2, CACNG3, CALCB, CALN1, CAMK1G, CAMKV, CC2D2A, CCDC141, CCIN, CCSAP, CD40, CDH2, CDH23, CDH26, CELF3, CELF4, CEP15, CERKL, CHGA, CHGB, CHRNA9, CHRNB2, CHRNB4, CIB2, CNGA3, COL4A5, COLEC12, COLGALT2, COTL1, CPEB2, CPLX2, CRB1, CRMP1, CSAG1, CYP27B1, CYRIA, CYYR1, DAPL1, DDIT4L, DHRS2, DNAJC5B, DNAJC6, DOCK8, DPP6, DPYD, DPYSL4, DRAXIN, DRD2, DSC2, EBF1, EIF4E3, EMB, EML1, EMX2, EN1, EPHB4, ERBB4, ESD, ESPN, ETS1, EYA4, FAT3, FBN2, FBXL16, FGD5, FIGN, FMN1, FMN2, FREM1, FREM2, GABRA5, GABRB3, GAS2L3, GLI3, GLIPR2, GLP1R, GNAO1, GNB3, GNG2, GPR155, GPR156, GPRASP3, GPRC5A, GREM2, GRIA1, GSG1L, GSG1L2, H2BC12, HECW2, HERC5, HES2, HLA-B, HLA-C, HLA-E, HLTF, HOOK1, HOXA13, HOXC13, HRC, HRH3, HRK, HTR3A, INA, INTU, ITGA4, ITGA7, ITGA9, JPH4, KCNA1, KCNB1, KCNH4, KCNH6, KCNH8, KCNMA1, KCNV2, KRABD1, LGALS3BP, LHFPL4, LIN28B, LITAF, LRIT1, LRP2, LRRC17, LUZP2, MAGEA12, MAGEH1, MAOA, MAP6, MAP7, MAPT, MARVELD2, MCC, MCOLN2, MCOLN3, MFAP4, MFNG, MGST2, MIP, MMP16, MMP2, MPL, MT1F, MXRA5, MXRA8, MYO16, MYO1E, MYO3B, MYT1, NCAN, NEB, NECTIN3, NEDD4L, NEFM, NELL2, NEUROD1, NFASC, NFIB, NHLH2, NMNAT2, NOS2, NOVA1, NPS, NPTX1, NR2E1, NR3C1, NRG3, NRSN1, NSG2, NTN4, NTN5, NTNG2, OAS1, OPHN1, PAK1, PAK3, PARP8, PAX5, PCP4L1, PCSK2, PDE6H, PDGFC, PEG10, PHYHIPL, PIP4P2, PKD2L1, PLAAT3, PLCB1, PLEKHB1, PON2, POU4F2, PPEF1, PPP1R17, PPP4R4, PRDM1, PRDM13, PRDM5, PREX2, PRKCB, PRKG1, PRPH2, PSAT1, PTCHD1, PTPRK, PTPRN, PTPRZ1, PYGM, QNG1, QPCT, RAB41, RAB6B, RABGAP1L, RAP1GAP, RBM47, RBP1, RCVRN, RD3, RELN, RGL1, RHBDD1, RHOU, RIPOR2, RND2, RND3, RNF217, ROBO2, RSPO1, RUNDC3A, S100A6, SAMD12, SAMSN1, SCG3, SCN3B, SELENBP1, SEPTIN4, SEZ6, SFRP1, SGCD, SGIP1, SH3RF3, SHISA7, SIX3, SLC1A2, SLC38A3, SLC44A5, SMAD9, SNAP25, SORBS2, SORCS3, SPARC, SPATA18, SPOCK1, SPON2, ST18, ST3GAL6, ST8SIA3, STARD13, STC2, STMN2, SUSD4, SYBU, SYN1, TAL2, TBC1D8B, TFCP2L1, TGM2, THBS4, THRB, THSD7B, TMEM132B, TMEM132C, TMEM178B, TMEM35A, TNC, TNNC2, TNNI1, TPD52, TRHDE, TRIB2, TRIM14, TRIM2, TRIM71, TRIP6, TRPS1, TSLP, TSPAN13, TUBB2B, TUBB4A, TULP1, TUNAR, UNC13A, UNC5C, UST, UTRN, VAT1L, VIM, WDR17, WLS, WWTR1, YAP1, ZIC2, ZNF486, ZNF681

Column: Table_1.XLSX-RNAseq_deSeq-Genename
Genes (336): ABCA4, ABLIM1, ACTC1, ADAMTS3, ADAMTS9, ADGRG1, ADGRL2, ADRA2A, AHNAK, AIPL1, AKR1B10, ALCAM, AMER3, ANOS1, ANTXR1, APOL2, ARHGAP31, ARHGAP36, ARHGEF6, ARMCX1, ARR3, ATOH7, ATP1A1, ATP1B1, ATP1B2, BACE2, BASP1, BCO1, BEND7, BEX1, BICC1, BICDL1, BRINP1, C7orf33, CA10, CABP2, CACNG3, CALCB, CALN1, CAMK1G, CAMKV, CC2D2A, CCDC141, CCIN, CCSAP, CD40, CDH2, CDH23, CDH26, CELF3, CELF4, CEP15, CERKL, CHGA, CHGB, CHRNA9, CHRNB2, CHRNB4, CIB2, CNGA3, COL4A5, COLEC12, COLGALT2, COTL1, CPEB2, CPLX2, CRB1, CRMP1, CSAG1, CYP27B1, CYRIA, CYYR1, DAPL1, DDIT4L, DHRS2, DNAJC5B, DNAJC6, DOCK8, DPP6, DPYD, DPYSL4, DRAXIN, DRD2, DSC2, EBF1, EIF4E3, EMB, EML1, EMX2, EN1, EPHB4, ERBB4, ESD, ESPN, ETS1, EYA4, FAT3, FBN2, FBXL16, FGD5, FIGN, FMN1, FMN2, FREM1, FREM2, GABRA5, GABRB3, GAS2L3, GLI3, GLIPR2, GLP1R, GNAO1, GNB3, GNG2, GPR155, GPR156, GPRASP3, GPRC5A, GREM2, GRIA1, GSG1L, H2BC12, HECW2, HERC5, HES2, HLA-B, HLA-C, HLA-E, HLTF, HOOK1, HOXA13, HOXC13, HRC, HRH3, HRK, HTR3A, INA, INTU, ITGA4, ITGA7, ITGA9, JPH4, KCNA1, KCNB1, KCNH4, KCNH6, KCNH8, KCNMA1, KCNV2, KRABD1, LGALS3BP, LHFPL4, LIN28B, LITAF, LRIT1, LRP2, LRRC17, LUZP2, MAGEA12, MAGEH1, MAOA, MAP6, MAP7, MAPT, MARVELD2, MCC, MCOLN2, MCOLN3, MFAP4, MFNG, MGST2, MIP, MMP16, MMP2, MPL, MT1F, MXRA5, MXRA8, MYO16, MYO1E, MYO3B, MYT1, NCAN, NEB, NECTIN3, NEDD4L, NEFL, NEFM, NELL2, NEUROD1, NFASC, NFIB, NHLH2, NMNAT2, NOS2, NOVA1, NPS, NPTX1, NR2E1, NR3C1, NRG3, NRSN1, NTN4, NTN5, NTNG2, OAS1, OPHN1, PAK1, PAK3, PARP8, PAX5, PCP4L1, PCSK2, PDE6H, PDGFC, PEG10, PHYHIPL, PIP4P2, PKD2L1, PLAAT3, PLCB1, PLEKHB1, PON2, POU4F2, PPEF1, PPP1R17, PPP4R4, PRDM1, PRDM13, PRDM5, PREX2, PRKCB, PRKG1, PRPH2, PSAT1, PTCHD1, PTPRK, PTPRN, PTPRZ1, PYGM, QNG1, QPCT, RAB41, RAB6B, RABGAP1L, RAP1GAP, RBM47, RBP1, RBP3, RCVRN, RD3, RELN, RGL1, RHBDD1, RHOU, RIPOR2, RND2, RND3, RNF217, ROBO2, RSPO1, RUNDC3A, S100A6, SAMD12, SAMSN1, SCG3, SCN3B, SELENBP1, SEZ6, SFRP1, SGCD, SGIP1, SH3RF3, SHISA7, SIX3, SLC1A2, SLC38A3, SLC44A5, SMAD9, SNAP25, SORBS2, SORCS3, SPARC, SPATA18, SPOCK1, SPON2, ST18, ST3GAL6, ST8SIA3, STARD13, STC2, STMN2, SUSD4, SYBU, SYN1, TAL2, TBC1D8B, TFCP2L1, TGM2, THBS4, THRB, THSD7B, TMEM132B, TMEM132C, TMEM178B, TMEM35A, TNC, TNNC2, TNNI1, TPD52, TRHDE, TRIB2, TRIM14, TRIM2, TRIM71, TRIP6, TRPS1, TSLP, TSPAN13, TUBB2B, TUBB4A, TULP1, TUNAR, UNC13A, UNC5C, UST, UTRN, VAT1L, VIM, WDR17, WLS, WWTR1, YAP1, ZIC2, ZNF486, ZNF681
